Gene lists read by software from the paper's tables and supplementary files (Rummagene). Names were converted to human gene symbols, whatever the organism studied; row order is not kept.

Genes (78): A1CF, ABCA6, ABO, ARL15, ATP6V0D2, ATRN, AXIN1, B4GALT1, BCL2L11, CARMIL1, CTDSPL2, DUOX2, EGLN3, EIF3E, ELFN2, ELL, ERFE, F5, FADS1, FFAR2, FN1, FUT6, FYN, GLP2R, H1-6, H4C3, HACD3, HBS1L, HFE, HGFAC, HK1, HLA-B, IKZF1, IL6R, INMT, IREB2, KCTD17, LEPR, LRIG1, MS4A14, MYPOP, NAT2, NOD1, NOSIP, NOTCH4, NUCB1, OCLN, OTOP3, RAB6B, REPIN1, RGMB, RNF43, RP1L1, RRBP1, RYK, SCGN, SCUBE1, SERPINA1, SLC11A2, SLC25A37, SLC40A1, SLC7A8, SLCO2A1, SMLR1, SMOC1, SORD, SRPRB, TBC1D22B, TF, TFR2, TMPRSS6, TOGARAM2, USF2, VANGL1, WNT3, YLPM1, ZFP57, ZNF184
Column: pone.0300143.s001.docx-0-Gene

Paper: PMC10977787
